Paper: PMC9939522
Gene lists read by software from the paper's tables and supplementary files (Rummagene). Names were converted to human gene symbols, whatever the organism studied; row order is not kept.

Column: Table_2.docx-0-Table_S2_The_primer_sequences_for_qRT-PCR
Caption: s. The expression levels of target genes were obtained by a formula of 2-ΔΔCt. **Table S2**  Click here for additional data file
Genes (6): PTPRN GAPDH DUSP6 PILRB CBLN1 PDIA4

Column: Table_3.docx-0-Table_S3_Univariate_Cox_regression_analysis_of_5_CRGs_associated_with_OS_in_GBM_patients
Caption: Five CRGs, including ATP7B, CDKN2A, DLD, MTF1, and SLC31A1, were identified as prognostic CRGs (**Table S3**)  Click here for additional data file
Genes (5): CDKN2A SLC31A1 ATP7B MTF1 DLD
